Gene lists read by software from the paper's tables and supplementary files (Rummagene). Names were converted to human gene symbols, whatever the organism studied; row order is not kept.

Genes (1667): AAMDC, ABCC10, ABCC3, ABCD1, ABCE1, ABHD1, ABHD13, ABHD18, ABI3, ABITRAM, ACAD10, ACAD8, ACADSB, ACADVL, ACAT2, ACBD4, ACKR2, ACO1, ACO2, ACOT13, ACSS2, ACTL6A, ACVR2A, ACY1, ACYP2, ADAM9, ADAP2, ADCK5, ADD1, ADGRE5, ADGRV1, ADK, ADORA1, ADORA2B, ADPRM, ADRM1, AEBP1, AFG2A, AFG2B, AFMID, AGBL5, AGPS, AHSA1, AIMP2, AIP, AKIP1, ALDH16A1, ALDH5A1, ALG1, ALG11, ALKBH7, ALPK1, AMDHD1, AMH, AMPD3, ANAPC11, ANKIB1, ANKRD13B, ANKRD37, ANKRD49, ANKZF1, ANLN, ANTKMT, ANXA9, AP1S1, AP2A1, AP2B1, AP3S1, AP4M1, AP5M1, APAF1, APEH, APEX1, APLF, APOM, APPL1, ARAF, ARCN1, ARFGAP1, ARFIP1, ARHGAP44, ARHGAP45, ARHGEF37, ARHGEF4, ARHGEF40, ARID4A, ARIH2, ARL13B, ARL5B, ARL6IP4, ARL6IP5, ARL6IP6, ARMC10, ARMC6, ARMC7, ARPC4, ARPC5L, ARSK, ARV1, ASB7, ASPHD1, ATF5, ATF7IP, ATG13, ATG4A, ATG4B, ATG4D, ATM, ATP10D, ATP1B1, ATP2A1, ATP5F1C, ATP5PB, ATP6V1A, ATRAID, ATRIP, ATXN7, AVL9, AVPR2, AZIN2, B2M, B3GALT6, B4GALNT3, B4GALT2, BABAM2, BAG4, BAIAP3, BANF1, BBOF1, BBS4, BBS9, BCCIP, BCKDHA, BCL2L12, BCL2L13, BCL2L2, BCS1L, BEND6, BFAR, BGLAP, BGN, BICDL1, BICRAL, BIVM, BLOC1S1, BLOC1S3, BLZF1, BMAL1, BNIP3L, BOC, BOLA1, BORA, BPHL, BRCA2, BRCC3, BRD2, BRI3, BROX, BTD, BUD23, BUD31, BYSL, BZW2, C12orf60, C12orf75, C14orf119, C16orf86, C18orf54, C19orf33, C19orf38, C1orf122, C1orf50, C2, C2orf92, C3orf38, C3orf80, C4orf33, C5orf22, C6orf120, C6orf136, C8G, C9orf43, C9orf85, CA13, CABYR, CACFD1, CACNA1H, CACNB3, CALM3, CALU, CAMKMT, CAPN3, CAPNS1, CAPS, CARM1, CARMIL2, CASP8, CATSPERD, CBX3, CBY1, CC2D1A, CCDC102B, CCDC137, CCDC150, CCDC157, CCDC18, CCDC22, CCDC40, CCDC77, CCDC85B, CCDC86, CCNDBP1, CCNG1, CCNK, CCNYL1, CCS, CCT5, CCT6A, CCT7, CD52, CDC123, CDC20, CDC25B, CDC40, CDC45, CDCA2, CDCA8, CDH15, CDH23, CDHR3, CDK10, CDKN2C, CDS2, CDT1, CENATAC, CENPO, CENPP, CENPQ, CEP295, CEP44, CEP57, CEP57L1, CEP63, CEP95, CEPT1, CES2, CFAP96, CHAF1A, CHCHD7, CHD1L, CHD3, CHMP4C, CHMP5, CHP1, CHPF2, CHST7, CHTF18, CIAO1, CISD2, CKLF, CKS1B, CLASRP, CLBA1, CLCN3, CLCN6, CLCNKB, CLDN16, CLDN9, CLP1, CLSTN3, CMTM3, CMTR1, CNIH2, CNKSR2, CNN1, CNOT11, CNOT3, CNOT9, CNPY4, CNST, CNTD1, CNTNAP1, CNTRL, CNTROB, COA8, COL19A1, COL4A3, COL4A5, COL9A3, COMMD1, COMT, COPS6, COPZ1, COQ10A, COQ4, COQ6, COQ9, COX4I1, CPNE3, CPS1, CPSF2, CPSF3, CPT2, CPTP, CRAMP1, CRB3, CREB3, CREB3L4, CRELD1, CRELD2, CRIPT, CRLS1, CRTC1, CSDC2, CSTF1, CSTPP1, CTNS, CTSA, CTSW, CTU2, CTXN2, CUL4A, CWC27, CXADR, CXorf58, CYB561D2, CYB5D2, CYFIP2, DARS2, DBF4, DBI, DCAF10, DCAF11, DCAF13, DCAF15, DCAF17, DCLRE1B, DCP2, DCPH1, DCTN5, DDA1, DDB2, DDX19B, DDX20, DDX25, DDX42, DDX49, DDX55, DFFB, DGCR8, DGKA, DGLUCY, DHX30, DHX38, DKC1, DKKL1, DLAT, DLGAP2, DLST, DMAC2L, DMAP1, DMTF1, DNAAF1, DNAAF5, DNAAF8, DNAH1, DNAH11, DNAJA1, DNAJA3, DNAJB4, DNAJB9, DNAJC16, DNAJC24, DNAJC5G, DNALI1, DNASE1, DNASE1L2, DNM1, DNTTIP1, DOK1, DOT1L, DPYSL2, DRAM1, DRAP1, DRAXIN, DRC1, DRC3, DRC4, DSE, DSTN, DTL, DTWD1, DTX1, DTX3L, DYNLL1, DYRK4, DZIP3, EAF1, EAF2, ECT2L, EEF1AKMT3, EEF1B2, EEFSEC, EGFL7, EGFL8, EHBP1L1, EHD3, EIF2AK4, EIF2S1, EIF3B, EIF3I, EIF3J, EIF3K, EIF3L, EIF4A2, EIF4E2, EIF5B, ELAPOR1, ELMOD3, ELOVL3, ELP2, ELP4, ELP5, EMC10, EMC4, EMC6, EME1, EME2, EMG1, EMID1, EMILIN2, EML4, EML6, EMP3, ENGASE, ENO3, ENO4, ENOPH1, ENTPD7, ENY2, EPB41, EPHX1, EPX, ERAL1, ERAS, ERC1, ERMAP, ERP29, ESCO2, ESPN, ESRRA, ETFDH, ETFRF1, EWSR1, EXOSC7, EXOSC8, EXOSC9, FAAP24, FADS2, FAHD1, FAM133A, FAM149B1, FAM162A, FAM216A, FAM217B, FAM228B, FAM229B, FAM81A, FANCM, FANK1, FARS2, FAS, FASTKD2, FBH1, FBXL15, FBXL8, FBXO36, FBXO45, FBXO6, FCF1, FCSK, FEN1, FERMT3, FGFR1OP2, FIG4, FKBP10, FKBP1B, FKBP2, FKRP, FOXA3, FOXL2NB, FOXRED1, FPGS, FPGT, FPGT-TNNI3K, FSD1, FUNDC2, FXR1, FXYD3, FXYD7, FZR1, G6PC3, GABPB2, GALK2, GALT, GANC, GAPDH, GAREM2, GAS2, GAS2L1, GATC, GCA, GDAP1, GDF11, GDPGP1, GEMIN6, GFY, GGPS1, GGT1, GID4, GID8, GINS1, GIPC2, GIPC3, GLI1, GLIPR1L2, GLYCTK, GMPR2, GNB2, GNL3, GNMT, GNPAT, GNPTG, GOLT1B, GPALPP1, GPATCH11, GPBAR1, GPHRA, GPN1, GPR137C, GPR27, GPR37L1, GPR62, GPS1, GPSM1, GPX3, GPX4, GRIN1, GRK4, GRN, GSE1, GSKIP, GSTZ1, GTF2E1, GTF2H1, GTF2H3, GTF2H5, GTF3A, GTF3C4, GTPBP3, GUF1, GVQW3, H2AC11, H2AC13, H2AC20, H2AC6, H2BC15, H2BC26, HACD3, HAGHL, HARS2, HAS3, HAUS1, HAUS2, HBP1, HCFC2, HCN2, HCST, HDAC1, HEBP2, HEXD, HGS, HHAT, HIF1AN, HIGD1B, HIGD2A, HMBOX1, HMBS, HMG20A, HMGA1, HMGXB3, HMMR, HMOX2, HNRNPA1, HNRNPH2, HOOK3, HPDL, HS2ST1, HSBP1L1, HSCB, HSD11B1L, HSD11B2, HSD17B6, HSD3B7, HSF1, HSP90AB1, HSPA12B, HSPA14, HSPA1A, HTRA2, HTRA4, HYPK, IARS2, IDH3A, IDUA, IER2, IFI27L1, IFI35, IFIT5, IFT122, IFT74, IGHMBP2, IK, IL11RA, IL17RA, IL17RB, IL23A, IL24, IL27RA, IL34, IL6R, ILK, IMP4, ING1, ING5, INKA1, INO80E, INPP1, INPP5F, INVS, IPO11, IQANK1, IQCH, IRAK4, ISCA2, ISG15, ITGA2, ITPKA, ITPKC, IZUMO4, JARID2, JKAMP, JMJD7-PLA2G4B, JMY, JRKL, KAT7, KAT8, KATNB1, KATNIP, KCNAB2, KCNK15, KCTD20, KDELR3, KDM1A, KDM1B, KDM4D, KIAA0586, KIAA1328, KIAA2012, KIF15, KIF1C, KIF20A, KIF4A, KIFC2, KLC1, KLHDC9, KLHL10, KLHL18, KLHL2, KLHL23, KLRG1, KMT2B, KNTC1, KRABD4, KREMEN2, LACC1, LAMP1, LAMTOR2, LARGE2, LARP1, LARP7, LEAP2, LETMD1, LIAS, LIG3, LIN37, LIN52, LIN7B, LIPT1, LLGL1, LMLN, LMNA, LNP1, LRCH3, LRP3, LRR1, LRRC14, LRRC27, LRRC28, LRRC36, LRRC42, LRRC45, LRRC46, LRRC49, LRRC56, LRRC61, LRRC63, LRRC8A, LRRIQ1, LRSAM1, LRTOMT, LRWD1, LSM3, LSMEM2, LST1, LTB4R, LTC4S, LYPLA2, LYRM1, LYRM7, LYSET, LZTR1, LZTS2, MACO1, MAD2L1BP, MAEL, MAFK, MAIP1, MAP1A, MAP2K1, MAP3K10, MAP3K13, MAP3K3, MAP7D1, MAPDA, MAPK7, MAPK8IP2, MAPK8IP3, MAPKAPK3, MARCHF5, MARCHF9, MARK2, MARS1, MAST1, MASTL, MAT2A, MATR3, MAU2, MBD5, MBD6, MCM2, MCM4, MCM8, MCRIP2, MCUB, MDH2, MED11, MED15, MED17, MED25, MED29, MEF2A, MEIOSIN, MEPCE, MEST, METAP1D, METTL15, METTL23, METTL25, METTL25B, MFAP3, MFSD1, MGAT2, MGME1, MGST3, MIA3, MIB1, MICALL1, MIER1, MIMS2, MINK1, MIS12, MKRN2, MLH1, MLST8, MLX, MMP11, MMP23B, MOCS3, MORF4L1, MORN2, MOSPD2, MOV10, MPG, MPHOSPH10, MPND, MPST, MPV17L2, MRPL18, MRPL30, MRPL32, MRPL35, MRPL37, MRPL49, MRPL52, MRPL54, MRPL57, MRPS11, MRPS12, MRPS18B, MRPS18C, MRPS7, MRRF, MRTO4, MSH3, MSH5, MTA3, MTBP, MTREX, MTRR, MTX1, MVB12A, MVK, MYG1, MYH7B, MYL11, MYL5, MYO15B, MYO7B, MYO9B, NAA20, NAA35, NAB2, NABP2, NACC1, NADSYN1, NANOS1, NAXE, NBEAL1, NBR1, NCAPD2, NCAPG, NCAPH2, NCBP1, NCBP2AS2, NCDN, NCOA3, NCSTN, NDC80, NDE1, NDOR1, NDUFA1, NDUFA13, NDUFA3, NDUFA9, NDUFAF2, NDUFAF3, NDUFAF5, NDUFAF6, NDUFAF7, NDUFAF8, NDUFB10, NDUFB3, NDUFB5, NDUFB9, NDUFS3, NDUFS6, NDUFV3, NECAB1, NEK11, NEK6, NELFCD, NEXN, NFATC3, NFIX, NFKBIB, NHERF2, NHLRC2, NHLRC3, NHSL3, NICOL1, NIF3L1, NIP7, NIPAL1, NIT1, NKAPD1, NKIRAS2, NKTR, NLGN2, NLN, NMD3, NMNAT1, NMT1, NOC4L, NOL3, NOP56, NOP9, NOXA1, NPAS1, NPW, NR1H3, NR2E1, NSA2, NSD1, NSD2, NSDHL, NSMCE2, NSUN3, NT5DC1, NTAQ1, NTPCR, NUCB2, NUDC, NUDT1, NUDT15, NUDT16L1, NUDT17, NUDT22, NUP188, NUP85, NUTF2, OAZ1, OAZ3, ODR4, OFD1, OGFOD1, OPA1, OPRL1, OPTN, ORAI2, ORC3, ORC6, ORMDL2, OSTF1, OTOP2, OTUB2, OVOL3, OXA1L, OXNAD1, P2RY11, PAAF1, PABIR3, PACRG, PAICS, PAK1IP1, PALM2AKAP2, PAPLN, PARD6A, PARP3, PARPBP, PAXX, PCCA, PCED1B, PCIF1, PCMT1, PCNT, PCNX3, PCYOX1, PDCD11, PDE3B, PDGFRL, PDHX, PDSS1, PEA15, PEBP1, PEG10, PELI3, PET100, PEX14, PEX3, PFAS, PFDN6, PFKM, PFKP, PGAM1, PGAP2, PGBD4, PGK1, PGM1, PHAF1, PHF1, PHF13, PHF7, PHGDH, PHLDB1, PHOSPHO2, PHRF1, PHTF2, PI4K2A, PI4K2B, PIBF1, PIERCE2, PIGB, PIGG, PIGL, PIK3CD, PIKFYVE, PILRA, PIMREG, PINK1, PINLYP, PJVK, PKIB, PKN1, PKN3, PKP3, PKP4, PLBD2, PLCB3, PLCD4, PLCE1, PLD2, PLD3, PLEKHA8, PLEKHG4, PLEKHG6, PLEKHN1, PLK3, PLP2, PLXNA3, PML, PMPCA, PMS1, PNKD, PNMT, PNO1, PNRC2, POFUT1, POGK, POGLUT1, POLD3, POLH, POLK, POLR1C, POLR1D, POLR1G, POLR2A, POLR2B, POLR2C, POLR2H, POLR3F, POMT1, POP1, PPARA, PPCS, PPFIA3, PPHLN1, PPIE, PPIP5K2, PPME1, PPP1R11, PPP1R3F, PPP1R7, PPP2R5B, PPP4C, PPP6R2, PPT2, PPWD1, PQBP1, PRDX5, PRELID1, PRIMPOL, PRKAA2, PRKCSH, PRKCZ, PRMT7, PRORP, PROSER3, PRPF31, PRPF38A, PRPF39, PRPF4, PRPF40B, PRR11, PRR12, PRR3, PRR7, PRUNE1, PRXL2B, PSENEN, PSKH1, PSMB4, PSMB9, PSMC2, PSMC5, PSMD13, PSMD8, PSME1, PSMG2, PSMG4, PSTK, PTBP1, PTCD2, PTCD3, PTDSS1, PTEN, PTER, PTK2B, PTOV1, PTPA, PTPMT1, PTPN1, PTPN11, PTPN13, PTPN23, PTTG1, PUSL1, PXMP2, QPCTL, QRSL1, R3HCC1, R3HDM1, RAB36, RAB39A, RAB5A, RAB5B, RAB5IF, RABEPK, RAC3, RAD17, RAD23A, RAD51AP1, RAD51C, RAD9A, RAD9B, RAG1, RAMAC, RARB, RASSF7, RAVER2, RBBP4, RBFA, RBL2, RBM10, RBM48, RBM7, RBMS2, RDH5, REC8, REEP3, REEP6, RELCH, RELL2, RER1, RFC5, RFLNA, RFXANK, RGL1, RGP1, RGS9BP, RHNO1, RHOBTB2, RHOQ, RIBC1, RIBC2, RIC8A, RIOK1, RITA1, RLIG1, RMDN2, RMI1, RMI2, RND2, RNF10, RNF121, RNF123, RNF139, RNF146, RNF167, RNF181, RNF20, RNF207, RNF214, RNF31, RNF34, RNF40, RNF5, RNFT2, RNMT, RO60, ROM1, ROMO1, RPA1, RPAIN, RPAP2, RPE, RPF1, RPL23A, RPL27A, RPL36, RPL36A, RPL7A, RPL7L1, RPLP2, RPRD1B, RPS18, RPS21, RPS27A, RPS28, RPS3, RPS6KB1, RPS6KB2, RRP1B, RSPRY1, RSRC1, RTN3, RUNDC1, RUSC2, RUVBL2, RWDD2A, RYR1, S1PR3, SAC3D1, SAE1, SAMD11, SAMD15, SAMD4B, SAP30BP, SAXO2, SCAF1, SCAMP5, SCNN1D, SCP2, SCRN3, SCYL1, SCYL2, SDCBP, SDCCAG8, SDHA, SDHAF2, SDHD, SEC23IP, SEC24A, SEC61A1, SEC61B, SELENOO, SELENOT, SEMA4B, SENP5, SERF2, SETD1B, SETDB2, SF3A2, SF3B3, SFI1, SFXN2, SGSM2, SGSM3, SH2B1, SH2D6, SH3BGR, SH3BGRL, SH3BGRL3, SHBG, SHFL, SHISAL2B, SHLD2, SHLD3, SHMT2, SHOC2, SHROOM2, SIM2, SIMC1, SIPA1L3, SIRAL1, SIVA1, SKIC2, SKP2, SLC12A5, SLC12A9, SLC22A4, SLC24A1, SLC25A25, SLC25A27, SLC25A46, SLC26A2, SLC27A2, SLC29A4, SLC2A4, SLC2A4RG, SLC30A7, SLC31A1, SLC33A2, SLC35A4, SLC35A5, SLC37A1, SLC38A12, SLC38A6, SLC39A10, SLC39A5, SLC39A7, SLC39A9, SLC48A1, SLC4A1AP, SLC4A2, SLC66A1, SLC66A3, SLC71A1, SLC9A6, SLC9D1, SLF1, SLIRP, SLX1A, SLX1B, SLX4IP, SMC4, SMCR8, SMIM19, SMPD1, SMPD2, SMTN, SMYD5, SNAP23, SNAP29, SNAPIN, SNN, SNORC, SNPH, SNRNP25, SNRPA, SNRPD3, SNX1, SNX17, SNX21, SNX29, SNX33, SOCS4, SON, SOWAHC, SPACA9, SPATA17, SPATA33, SPCS2, SPDYA, SPG7, SPHK2, SPIDR, SPNS2, SPRED3, SPRTN, SPRYD4, SPTAN1, SPTBN4, SQSTM1, SRD5A1, SRPK3, SRR, SRRD, SRRM5, SRRT, SRSF11, SS18L1, SSBP4, SSNA1, STAG3, STK11, STK16, STK36, STKLD1, STRAP, STS, STX3, STXBP1, STXBP4, STYX, SUGCT, SUPT5H, SUPT6H, SURF2, SWI5, SWSAP1, SWT1, SYDE1, SYNGR2, SYNGR4, SYNM, SYT11, SYTL1, SYTL3, SZRD1, SZT2, TACC3, TADA2B, TAF5, TAF8, TANGO2, TAOK2, TARBP2, TARDBP, TAS1R3, TATDN3, TBC1D17, TBC1D22B, TBC1D30, TBC1D31, TBCB, TBP, TBXAS1, TCEA2, TCEAL2, TCEANC2, TCF19, TCN2, TCOF1, TCTA, TDG, TDP1, TDRD10, TDRD12, TDRD9, TECPR2, TECR, TELO2, TEN1, TERF2IP, TESK1, TGM4, TGS1, THAP6, THAP9, THBS4, THOC6, THRSP, THTPA, THUMPD3, TIGD2, TIGD5, TIMM10B, TIMM21, TIMM22, TIMM29, TIPE2, TJAP1, TJP3, TM7SF2, TMA7, TMBIM6, TMEM126B, TMEM132A, TMEM138, TMEM175, TMEM182, TMEM187, TMEM198, TMEM200A, TMEM208, TMEM266, TMEM38A, TMEM43, TMEM50A, TMEM59L, TMEM63B, TMEM69, TMEM70, TMEM79, TMEM88, TMEM8B, TMEM94, TMEM97, TMIE, TMOD2, TMT1B, TMTC3, TMUB2, TMX2, TNFAIP1, TNFRSF12A, TNK1, TNS2, TOE1, TOMM20L, TOMM22, TOX4, TP53I13, TP73, TPCN1, TPI1, TPRG1L, TRAPPC11, TRAPPC13, TRAPPC2L, TRAPPC4, TREX1, TRIM28, TRIM46, TRIM54, TRIP10, TRIP13, TRIP4, TRMT13, TROAP, TSC2, TSEN34, TSEN54, TSLIG3B, TSLIG3C, TSN, TSNAXIP1, TSPAN4, TSSK3, TTC19, TTC21A, TTC3, TTC31, TTC9C, TUBA1C, TUBB4B, TUBG1, TUBG2, TUG1, TULP3, TWNK, TXNDC17, TYW1, TYW3, U2SURP, UBAP1, UBAP2L, UBE2B, UBE2D4, UBE2E1, UBE2Z, UBE3B, UBFD1, UBL5, UBN1, UBR7, UBTD1, UBXN2A, UCHL3, UCK2, UGP2, UNC50, UNC5A, UNC79, UPF1, UPK2, UPRT, UQCR10, UQCRH, UQCRQ, URB2, UROD, USB1, USO1, USP14, USP30, USP35, USP39, USP42, USP5, USP53, USPL1, UTP14C, UTP15, UTP18, UTP23, VAMP8, VASH2, VASP, VEZT, VILL, VMA12, VMAC, VMP1, VPS16, VPS26B, VPS37A, VPS4A, VPS51, VRK2, VTI1A, VWA5B2, WASHC4, WBP1, WBP2NL, WBP4, WDFY2, WDR20, WDR25, WDR3, WDR37, WDR48, WDR54, WDR55, WDR6, WDR62, WDR7, WDR83, WDR97, WFIKKN1, WHAMM, WNK1, WRN, XKR9, XPNPEP3, XRCC4, XRCC6, YBEY, ZACN, ZBED11, ZBTB33, ZBTB37, ZBTB49, ZBTB7B, ZCCHC17, ZCWPW2, ZDHHC16, ZDHHC2, ZDHHC8, ZFAND2B, ZFP91, ZFPL1, ZFYVE19, ZFYVE21, ZFYVE9, ZGPAT, ZIK1, ZKSCAN5, ZMYM1, ZNF10, ZNF140, ZNF174, ZNF189, ZNF207, ZNF276, ZNF277, ZNF283, ZNF345, ZNF346, ZNF382, ZNF383, ZNF398, ZNF408, ZNF449, ZNF473, ZNF501, ZNF526, ZNF540, ZNF568, ZNF576, ZNF593, ZNF627, ZNF646, ZNF655, ZNF664, ZNF672, ZNF687, ZNF710, ZNF740, ZNF75A, ZNHIT1, ZSWIM3, ZSWIM8, ZSWIM9, ZYG11A, ZYX
Column: elife-55070-supp3.xlsx-OVCAR8_cells_scRNA-seq-forward_gene
Caption: List of bidirectional gene pairs to support Figure 5 (Excel file)

Genes (1653): AAAS, AAGAB, AAMP, AARS1, ABCB6, ABCB7, ABHD14B, ABHD15, ABHD17B, ABHD3, ABHD8, ABI1, ABR, ACAP3, ACD, ACIN1, ACOT8, ACOX1, ACP2, ACTA2, ACTMAP, ACTR1B, ACTR3C, ADAM19, ADAMTS7, ADAT2, ADCY4, ADISSP, AFF4, AGER, AGPAT1, AGPAT2, AIDA, AIRIM, AK2, AK6, AK8, AK9, AKAP3, AKR7A2, AKT1, AKTIP, ALDH1L2, ALDH6A1, ALDH9A1, ALG12, ALG2, ALG3, ALKBH1, ALKBH2, ALKBH4, ALS2CL, ALYREF, AMIGO2, AMT, ANAPC10, ANAPC13, ANAPC2, ANAPC5, ANGEL2, ANGPTL6, ANKMY2, ANKRA2, ANKRD11, ANKRD13C, ANKRD16, ANKRD27, ANKRD40, ANKRD52, ANKRD54, ANKRD9, ANKS3, ANO8, AP1G2, AP3D1, AP3M1, AP4B1, APBA3, APBB1, APBB3, APIP, APOO, APPL2, APRT, APTX, AREL1, ARFGAP2, ARFIP2, ARFRP1, ARHGAP1, ARHGAP4, ARHGAP9, ARID4B, ARL16, ARL3, ARL8A, ARLN, ARMH4, ARPC5, ARVCF, ASTE1, ATAD2, ATAD2B, ATG12, ATG2A, ATG2B, ATG3, ATG9A, ATP13A4, ATP5F1A, ATP5ME, ATP5MF-PTCD1, ATP5MJ, ATP5MK, ATP6V0D1, ATP6V1D, ATP6V1E1, ATP6V1E2, ATP7B, ATP8B4, ATPAF2, ATPSCKMT, ATXN7L1, ATXN7L3, AUP1, AURKA, AVPI1, AZI2, B3GALNT1, B3GAT3, B3GNT8, B3GNT9, B9D1, BAD, BAG1, BAG5, BAG6, BAP1, BAZ2A, BBIP1, BCAP31, BCL9L, BET1L, BFSP1, BICDL2, BLVRB, BOLA2, BOLA2-SMG1P6, BOLA2B, BORCS8, BORCS8-MEF2B, BRAP, BRCA1, BRD8, BRD9, BRICD5, BRME1, BSDC1, BST2, BTBD10, BTBD7, BTG3, BTK, C10orf88, C11orf68, C11orf71, C17orf75, C19orf47, C19orf73, C1QBP, C1QL3, C1QL4, C21orf58, C22orf23, C2CD3, C2orf76, C4orf46, C6orf47, C6orf52, C6orf62, C8orf82, C8orf88, CAB39L, CABLES2, CAGE1, CALHM2, CAPG, CAPN14, CAPS2, CARS2, CASKIN2, CASP3, CASP6, CASP9, CATSPERH, CBARP, CBX5, CC2D1B, CCDC121, CCDC122, CCDC127, CCDC142, CCDC148, CCDC167, CCDC175, CCDC188, CCDC25, CCDC3, CCDC38, CCDC51, CCDC59, CCDC78, CCDC82, CCDC87, CCDC92, CCER2, CCHCR1, CCL27, CCNA2, CCND3, CCNE2, CCPG1, CCT4, CCT6B, CD63, CD72, CD74, CDC23, CDC26, CDC42SE1, CDCA3, CDCA4, CDCA5, CDCA7L, CDIP1, CDK11B, CDK4, CDK5, CDKL3, CDNF, CDPF1, CEBPD, CEBPZ, CELF1, CENPB, CENPK, CENPL, CENPT, CENPU, CENPX, CEP104, CEP170, CEP290, CEP89, CERS1, CERT1, CETN2, CFAP119, CFAP210, CFAP276, CFAP44, CFAP90, CGGBP1, CHCHD10, CHCHD4, CHD5, CHDH, CHEK2, CHID1, CHKB, CHMP1A, CHMP2A, CHPF, CHRNE, CHTF8, CIAO2A, CIAO2B, CIAPIN1, CIB1, CIB2, CIMIP2A, CIMIP2B, CINP, CIP2A, CIRSR, CISH, CLCN2, CLDN1, CLDN6, CLDN7, CLHC1, CLIC1, CLIC3, CLSTN1, CMC4, CMTM4, CNOT7, COA3, COA4, COA5, COG4, COG5, COL4A4, COL4A6, COLQ, COMMD6, COMP, COPA, COPE, COPG2, COPS2, COQ5, CORIN, CORO1B, CORO6, CORO7, COX11, COX15, COX7A1, COX7A2L, COXFA4L2, CPEB3, CPSF1, CPSF7, CRAT, CRLF1, CRNKL1, CRYZ, CS, CSAD, CSF1R, CSNK1A1, CSRNP2, CTC1, CTSZ, CUEDC2, CUTA, CWC15, CXCL16, CYB561A3, CYBC1, CYP1B1, CYP39A1, CYTH3, CZIB, DALRD3, DBN1, DBNDD1, DBP, DCAF16, DCAF8, DCDC1, DCLRE1A, DCST2, DCTN2, DCUN1D2, DCUN1D3, DCXR, DDIT3, DDOST, DDX17, DDX23, DDX24, DDX31, DDX39A, DDX51, DDX54, DEDD2, DEK, DENND1C, DENND2B, DENND2D, DEPDC4, DERL1, DERL2, DESI1, DFFA, DGAT1, DGKQ, DHCR7, DHFR, DHFR2, DHPS, DHRS1, DHRS12, DHX16, DHX29, DHX32, DHX57, DIDO1, DIMT1, DIS3, DLG2, DLK2, DMGDH, DNAAF10, DNAH7, DNAI4, DNAI7, DNAJC14, DNAJC17, DNAJC19, DNAJC2, DNAJC30, DNASE1L1, DNASE2, DNLZ, DOC2A, DOCK4, DOK4, DOLK, DPH3, DPM1, DRAM2, DRC10, DRC9, DROSHA, DST, DTNBP1, DTYMK, DUS1L, DVL1, DVL2, DXO, DYNC2I2, DYNLT4, DZANK1, EARS2, ECD, ECHDC1, ECHDC2, ECI1, EFCAB11, EFHB, EFL1, EFTUD2, EHHADH, EHMT2, EIF1AD, EIF2AK2, EIF2B1, EIF2B4, EIF3A, EIF3G, EIF3H, EIF4E3, ELAC2, ELAVL3, ELF1, ELOC, ELOF1, ELOVL1, ELP1, EMC1, EMC7, EMC8, EMC9, ENG, ENKD1, ENTPD5, ENTPD8, ENTR1, EPB42, EPHA1, EPHB4, EPM2AIP1, EPOR, EPS8, ERCC8, ERH, ERI2, ERI3, ERICH1, ERP44, ESF1, ESRP2, EXD1, EXD3, EXOC5, EXOC8, EXOSC1, EXOSC3, EXOSC5, EXTL2, EZH1, EZR, F8, FAAP20, FABP3, FAF1, FAM114A2, FAM117A, FAM131C, FAM13A, FAM161B, FAM168B, FAM171A2, FAM222B, FAM227A, FAM227B, FAM76B, FANCB, FANCF, FANCL, FASTK, FAU, FAXDC2, FBXL12, FBXL13, FBXL5, FBXO15, FBXO42, FBXO48, FBXO8, FBXW5, FCMR, FERRY3, FGD6, FHOD1, FIBP, FKBP14, FKBP15, FKBP3, FLACC1, FLII, FMNL3, FMO5, FOSL1, FOXH1, FOXL2, FOXM1, FOXP3, FSAF1, FTSJ3, FUBP1, FUZ, FXR2, FZD5, G3BP2, GAB2, GADD45GIP1, GAK, GALE, GALNS, GARIN5A, GART, GATM, GBA2, GDAP2, GDF9, GFM2, GGA3, GGACT, GGCX, GGN, GGT7, GIGYF1, GIN1, GINS2, GIT1, GLA, GLB1L, GLMN, GLRX2, GLT8D1, GLT8D2, GLUD1, GLYR1, GMFG, GNG5, GNGT2, GNL1, GNL2, GNPNAT1, GNS, GOLGA1, GOLGA2, GOLM1, GON4L, GON7, GORASP1, GPATCH2, GPATCH3, GPATCH4, GPBP1L1, GPC2, GPHA2, GPLD1, GPN3, GPR108, GPR143, GRPEL1, GRTP1, GSS, GTF3C1, GTF3C3, GTPBP2, GUCD1, GYS1, H1-5, H2AC21, H2AC25, H2AX, H2BC11, H2BC13, H2BC21, H2BC4, HACL1, HACL2, HADHA, HAGH, HARBI1, HARS1, HAUS7, HAUS8, HCFC1, HCFC1R1, HDAC3, HDAC5, HDAC7, HEATR5B, HECTD3, HELQ, HES2, HES4, HESX1, HIBCH, HIGD1A, HIGD2B, HINT1, HINT2, HIPK2, HIRIP3, HK3, HLA-DMA, HLCS, HMGB1, HMGN5, HNRNPA2B1, HNRNPDL, HNRNPK, HNRNPUL2, HOMER2, HOMER3, HOMEZ, HPCAL4, HPS4, HPS5, HRAS, HSD17B10, HSDL1, HSF2BP, HSP90AA1, HSPA12A, HSPA1L, HSPA5, HSPB6, HYCC2, ICMT, IDH1, IDH2, IDH3B, IDH3G, IDI1, IFFO1, IFIH1, IFRD2, IFT140, IFT20, IFT25, IFT46, IFT80, IGFBP7, IGFLR1, IKBIP, IKZF5, IL4I1, ILDR2, ILF2, IMMP1L, IMP3, IMPDH2, INCA1, INKA2, INTS11, INTS13, INTS14, INTS7, INTS9, IPO4, IQCB1, IRF3, IRF7, IRGQ, ISG20L2, ISYNA1, ITGA7, ITGB1BP1, ITGB3BP, JAG1, JAK1, JMJD1C, JMJD6, JOSD1, JPH1, JSRP1, JTB, KANK3, KANSL1L, KARS1, KCNG3, KCNH1, KCNK7, KCTD10, KCTD19, KCTD21, KCTD9, KDM5A, KIAA0319L, KIAA0753, KIAA0825, KIAA1143, KIAA1191, KIF18A, KIF24, KIF9, KIFC3, KIN, KLHL11, KLHL21, KLHL22, KLHL27, KLHL34, KLHL35, KLLN, KRI1, KRIT1, KRTCAP2, KYAT1, L2HGDH, L3HYPDH, LACTB2, LAGE3, LAMA5, LANCL1, LARP6, LCA5L, LCMT2, LCP1, LENG1, LGI4, LHB, LIG1, LIG4, LIMD2, LIMS2, LINS1, LIPA, LIPT2, LKAAEAR1, LMBRD1, LMBRD2, LMF2, LMNTD2, LMOD3, LNX2, LONP1, LOXL2, LPIN2, LPXN, LRP2BP, LRRC26, LRRC40, LRRC41, LRRC57, LRRC73, LRRIQ3, LRRN4, LSM1, LSM5, LTAP1, LTBP3, LTK, LUZP1, LYAR, LYL1, LYPD5, LYRM4, LYSMD1, LYSMD2, LYSMD3, LYSMD4, LZIC, M1AP, M6PR, MAD2L2, MAN2B1, MAP3K11, MAP3K12, MAP3K6, MAP4, MAP4K1, MAPK10, MARCKSL1, MARF1, MASP2, MATCAP1, MATCAP2, MBD4, MBOAT7, MBTD1, MCC, MCEE, MCM3AP, MCM7, MCMBP, MCRS1, MDH1B, MED19, MED20, MED22, MED8, METTL1, METTL26, METTL4, METTL8, MEX3A, MFAP1, MFSD12, MFSD8, MGAT4A, MGAT4B, MGLL, MICAL1, MICOS13, MIF4GD, MIMS1, MINDY1, MIP, MITD1, MIX23, MKS1, MMAB, MMEL1, MMGT1, MMS19, MMUT, MOAP1, MOB3A, MOCS2, MOGS, MOK, MORC2, MORN1, MPLKIP, MPP1, MRE11, MRM2, MRPL10, MRPL11, MRPL13, MRPL14, MRPL16, MRPL21, MRPL24, MRPL27, MRPL36, MRPL43, MRPL46, MRPL47, MRPL50, MRPL51, MRPL9, MRPS27, MRPS34, MRTFA, MST1, MTERF3, MTF1, MTHFR, MTIF2, MTIF3, MTMR2, MTSS2, MTUS1, MTX3, MUC1, MUTYH, MYBBP1A, MYBPH, MYEF2, MYO1E, MZT1, N4BP2L1, NAA38, NAA50, NAALADL1, NAGA, NAGPA, NAIF1, NAP1L3, NAPEPLD, NAT9, NCAPD3, NCBP2, NCOA5, NCOR1, NCR3, NDRG2, NDST2, NDUFA11, NDUFA2, NDUFA7, NDUFB1, NDUFB11, NDUFB7, NDUFB8, NDUFC2, NDUFS1, NEDD8, NEK1, NEK5, NELFA, NELFE, NEMP1, NFE2, NFE2L2, NFKBID, NFS1, NFXL1, NGEF, NHSL1, NIBAN2, NIFK, NINJ2, NINL, NKAIN4, NKIRAS1, NME3, NME7, NMRK1, NOA1, NOC2L, NOC3L, NOL8, NOP14, NOP16, NOSIP, NPAT, NPC2, NPIPB2, NPRL2, NR2C2AP, NRG4, NRL, NSL1, NSMAF, NSUN2, NSUN6, NT5C, NT5C3B, NTHL1, NUDCD1, NUDCD2, NUDT21, NUDT5, NUDT6, NUFIP1, NUMA1, NUMB, NUP37, NUP43, NUP88, NUP98, OBSL1, ODAD1, ODAD3, OGFOD3, OPA3, OPN1SW, ORC1, ORC4, ORMDL1, OSBPL1A, OSCAR, OSGEP, OST4, OSTM1, OTOF, OXLD1, P3H1, P3H4, P4HA2, PABIR2, PAF1, PALB2, PALM3, PAN2, PAQR6, PAQR9, PARN, PARP9, PASK, PATL2, PCBP4, PCED1A, PCID2, PCLAF, PCNA, PCNX2, PCP2, PCSK1N, PCSK4, PCSK7, PCYT2, PDAP1, PDF, PDZD11, PDZD7, PDZK1, PEAK1, PERM1, PES1, PEX1, PEX12, PEX39, PEX6, PFDN2, PFN1, PGAP3, PGAP4, PGM3, PHB2, PHF10, PHF21A, PHF5A, PHOSPHO1, PI4KA, PI4KB, PIAS3, PIDD1, PIEZO1, PIGBOS1, PIGF, PIGN, PIGP, PIH1D1, PIH1D2, PIK3C2A, PIP4P1, PISD, PITPNM1, PITPNM2, PITPNM3, PITRM1, PITX3, PKD1, PKMYT1, PLAA, PLAG1, PLAGL2, PLBD1, PLCD1, PLCD3, PLEK2, PLEKHH3, PLEKHJ1, PLOD3, PLPP1, PLPP3, PLPPR3, PLSCR3, PLTP, PMEL, PMFBP1, PMM1, PMS2, PNKP, PNMA2, PNPLA8, PODNL1, POGLUT2, POGZ, POLD2, POLDIP2, POLE, POLE3, POLR1A, POLR2E, POLR2I, POLR2J, POLR2L, POLR3K, POLRMT, POMT2, PPAT, PPID, PPIL3, PPIL6, PPL, PPP1CA, PPP1R10, PPP1R13B, PPP1R13L, PPP1R14B, PPP2R3C, PRADC1, PREB, PREPL, PRICKLE3, PRIM1, PRKAR1B, PRKDC, PRKN, PRKRA, PRM3, PROCA1, PROS1, PROSER1, PRPF40A, PRRT1, PRRT3, PRSS53, PRSS8, PSAP, PSMA1, PSMA2, PSMA7, PSMB1, PSMB7, PSMB8, PSMC3IP, PSMD10, PSME2, PSME3IP1, PSME4, PSPH, PSPN, PTGDR2, PTGER1, PTGES3L, PTPN3, PTRH2, PTRHD1, PUDP, PURG, PUS3, PUS7L, PXT1, PYCR3, RAB14, RAB24, RAB27A, RAB2B, RAB35, RAB3A, RAB3GAP2, RABEP2, RABL3, RAD52, RAF1, RANBP10, RANBP3, RARRES1, RARS2, RASAL1, RASGRP1, RASGRP4, RASL10A, RBFOX3, RBIS, RBKS, RBM18, RBM39, RBP5, RCHY1, RCOR2, RECQL, RECQL4, RECQL5, REEP1, REPS1, RETREG3, RETSAT, REV1, REXO4, RFC4, RFX1, RGS19, RHBDD3, RHBDF1, RHCE, RHOA, RHOC, RHOF, RHOG, RHPN2, RIDA, RIGI, RIMS4, RIPOR3, RMDN1, RMND1, RNF113A, RNF149, RNF166, RNF170, RNF227, RNF25, RNF39, RNF41, ROCK2, RP9, RPL12, RPL18, RPL35, RPL36AL, RPL6, RPL9, RPP25, RPS16, RPS2, RPS25, RPS29, RPS6KA5, RPS6KL1, RPUSD1, RPUSD4, RRP12, RRP8, RRP9, RSF1, RSPH1, RSPH14, RSRC2, RSRP1, RTKN, RTN4, RTN4IP1, RUVBL1, RWDD4, RXRB, SAMD3, SAR1B, SARNP, SARS2, SASS6, SBDS, SBF1, SBNO2, SCAP, SCLT1, SCN11A, SCO1, SCRIB, SCRN2, SDCBP2, SDF2, SDF4, SEC22C, SEC31A, SELENOF, SELENOM, SENP1, SEPSECS, SEPTIN1, SEPTIN10, SERAC1, SERINC1, SERP1, SERPINC1, SESN1, SETD3, SEZ6L2, SF3A1, SF3B6, SGCE, SGTB, SH2D3A, SH3GL1, SH3GLB2, SHARPIN, SHC1, SHC3, SHE, SHISA5, SHMT1, SHOX2, SHPK, SIGIRR, SIGMAR1, SIL1, SIRT2, SIRT3, SIX5, SKA2, SKA3, SKIC3, SLA2, SLBP, SLC12A6, SLC15A3, SLC17A7, SLC20A2, SLC22A31, SLC25A11, SLC25A12, SLC25A32, SLC25A40, SLC2A6, SLC30A3, SLC35A2, SLC35B2, SLC35F2, SLC39A1, SLC39A6, SLC49A3, SLC5A6, SLC67A2, SLC6A9, SLC75A1, SLC7A10, SLC7A6OS, SLC7A7, SLC7A9, SLC8B1, SLC9A7, SLU7, SLX4, SMARCD2, SMARCD3, SMC1A, SMC1B, SMG5, SMG6, SMIM29, SMIM7, SMURF2, SMYD4, SNF8, SNRNP200, SNRNP40, SNRPD2, SNRPG, SNX5, SNX8, SOD2, SOX18, SPATA2L, SPG11, SPIRE1, SPRING1, SPRYD3, SPSB2, SPTBN5, SREK1IP1, SRGAP3, SRP14, SRP68, SRPRA, SRSF10, SRSF2, SRSF7, SRSF9, SSBP3, ST13, STAP2, STARD6, STAT6, STK32C, STOML1, STRN4, STX10, STX1B, STYXL1, SUCLA2, SUGP1, SUGP2, SULF2, SUMO1, SUPT20H, SUPT7L, SURF1, SURF4, SVBP, SVIP, SYCP2, SYMPK, SYN1, TADA1, TADA3, TAF1C, TAF1D, TAF5L, TAF6, TAF9B, TATDN1, TAX1BP3, TBC1D10B, TBC1D16, TBC1D8, TBCC, TBX6, TBXA2R, TCEAL6, TCFL5, TCP1, TDP2, TEAD2, TECPR1, TEFM, TEPSIN, TESK2, TEX10, TEX14, TFB2M, TFPT, TGM2, THAP12, THAP4, THAP5, THAP7, THAP8, THBS3, THOC1, THOC7, THYN1, TIFA, TIGD1, TIGD4, TIGD6, TIGD7, TIMM8B, TIMM9, TINF2, TIPIN, TK1, TK2, TLCD1, TLN1, TM2D2, TMCO1, TMED1, TMED5, TMED6, TMED8, TMEM116, TMEM121B, TMEM127, TMEM143, TMEM150A, TMEM160, TMEM167A, TMEM184A, TMEM192, TMEM200B, TMEM203, TMEM217, TMEM232, TMEM234, TMEM243, TMEM255A, TMEM256, TMEM258, TMEM39A, TMEM59, TMEM60, TMEM63A, TMEM64, TMEM68, TMEM87A, TMX3, TNFRSF10B, TNFRSF1A, TNFRSF25, TNIP1, TNNC2, TNRC18, TOM1L2, TOMM70, TOP2B, TOP3A, TP53BP1, TPGS2, TPMT, TPR, TPRA1, TPSG1, TRADD, TRAF6, TRAPPC1, TRAPPC2, TRAPPC3, TRAPPC6A, TREH, TRIAP1, TRIM23, TRIM35, TRIM66, TRIP12, TRMT1, TRMT112, TRMT1L, TRMT2A, TRMT5, TRMT6, TRMT61B, TRPC4AP, TRPT1, TRUB2, TSGA10, TSLIG1, TSPAN19, TSPYL4, TSR1, TSR3, TSSK6, TST, TSTD2, TTC13, TTC23, TTC9B, TTI1, TUBA1A, TUBA4A, TUBB2A, TUBB2B, TUBD1, TUBE1, TUBGCP6, TUFM, TXNDC11, TXNDC16, TXNL1, TXNL4A, TXNL4B, TXNRD2, TYMP, TYW5, U2AF1L4, UBA7, UBE2D3, UBE2Q1, UBQLN4, UBXN11, UBXN6, UCHL5, UCK1, UCN, UFD1, UFSP1, UFSP2, UIMC1, UNKL, UQCC6, URGCP, UROS, USH1G, USP37, USP49, VAT1, VGF, VIPAS39, VMA22, VPS29, VPS35, VPS52, VPS54, VPS9D1, VRK3, VSIG10, VWA7, WARS1, WASF1, WASHC3, WASHC5, WBP11, WDCP, WDHD1, WDR12, WDR27, WDR4, WDR46, WDR53, WDR5B, WDR77, WDR82, WDR87, WFDC3, WRAP73, WSB2, XAB2, XPC, XPO5, XRCC3, XRRA1, YAF2, YARS1, YBX2, YIF1A, YIF1B, YIPF2, YIPF7, YME1L1, YPEL4, ZAR1L, ZBED8L, ZBTB4, ZBTB46, ZC3H11D, ZC3H4, ZCWPW1, ZDHHC12, ZDHHC3, ZDHHC6, ZFAND1, ZFHX2, ZFP30, ZFTA, ZFTRAF1, ZGRF1, ZMAT5, ZMYM6, ZMYND12, ZNF106, ZNF142, ZNF219, ZNF296, ZNF319, ZNF335, ZNF385C, ZNF394, ZNF416, ZNF425, ZNF513, ZNF529, ZNF585B, ZNF598, ZNF668, ZNF674, ZNF692, ZNF697, ZNF721, ZNF75D, ZNF790, ZNF829, ZNF891, ZNHIT2, ZRANB3, ZSCAN32, ZSWIM5, ZSWIM7, ZZEF1
Column: elife-55070-supp3.xlsx-OVCAR8_cells_scRNA-seq-reverse_gene
Caption: List of bidirectional gene pairs to support Figure 5 (Excel file)

Paper: PMC8104967 (part 1 of 2)
